Paper: PMC10966707
Source: Rummagene, which extracts columns of genes from supplementary tables. Genes are given as human symbols even where the study used another organism, and not in the table's order.

Column: main.nxml-Table_1-Gene
Genes (25): ABCB1 TP63 TFF1 IL24 IGF2BP1 PLK1 CXCL2 ANXA1 TACR1 FOXM1 NSG1 ESR2 CASP14 CDKN2A TF NR3C2 SLC7A5 S100B NTRK2 RAD51 GFAP CSF3 CCNB1 PPARG IVL

Column: mmc4.docx-0-Gene
Genes (15): IVL ABCB1 NSG1 NR3C2 TP63 TF S100B FOXM1 GFAP TFF1 PLK1 SLC7A5 IGF2BP1 IL24 ESR2
